Paper: PMC3490981
Source: Rummagene, which extracts columns of genes from supplementary tables. Genes are given as human symbols even where the study used another organism, and not in the table's order.

Column: pone.0047374.s002.doc-0-Genes
Caption: **Table S2**  Genotypes and amino acid types/positions of non-synonymous single nucleotide polymorphisms (SNP) in estrogen synthesis and metabolism-related genes were obtained from National Center for Biotechnology Information (NCBI). Status of polymorphism in the population studied and primers for the first polymerase chain reaction (PCR) and extension reaction at each SNP are also shown.(DOC)  Click here for additional data file
Genes (8): HSD17B3 CYP1A1 CYP1B1 FSHR CYP19A1 HSD17B2 HSD17B1 COMT
